Gene lists read by software from the paper's tables and supplementary files (Rummagene). Names were converted to human gene symbols, whatever the organism studied; row order is not kept.

Genes (6): CRY1, CXCR2, CXCR4, PER1, SELL, TIMELESS
Column: 42003_2024_6769_MOESM3_ESM.xlsx-Circadian_Diurnal-Gene

Paper: PMC11375110
